Source: Rummagene, which extracts columns of genes from supplementary tables. Genes are given as human symbols even where the study used another organism, and not in the table's order.

Genes (140): GFI1, MITF, MEF2A, BARX1, CREB1, AHR, FOXP3, ETV1, RARA, TFAP4, DBP, RFX1, HOXC6, NR2F1, KLF15, BATF, RARB, SP1, PAX8, LBX1, TAL1, ZNF143, INSM1, TBX18, HMGA2, EGR1, MEIS2, TWIST1, POLR2A, IRF8, TBP, PAX2, BACH1, RBMS1, WT1, ARHGAP24, SMAD4, OVOL2, SRF, MKX, IRF2, SOX2, PAX6, SHOX, SOX4, HOXB8, ELF3, ARX, SOX15, CDX1, ZEB1, FOXC2, PRDM5, SOX11, JUN, STAT6, HAND1, RXRA, HEY2, KLF7, CUX1, NKX3-2, PTF1A, POU4F2, NANOG, ESR2, ETS2, CDX2, FOXC1, RUNX2, NKRF, SMAD1, ZBTB20, ZNF281, ETV5, MYOG, SALL4, SNAI2, SMAD2, SP3, NR0B1, SMAD5, EBF1, EGR4, CTCF, SOX12, NFIA, STAT3, TBX3, RFX6, MEF2C, KLF4, HEY1, FOXO3, HIF1A, SPI1, PAX3, ETV4, SMAD3, SNAI1, PAX5, FOXK1, FOXP1, ERG, USF1, HSF1, FLI1, NR3C2, FOXO1, DPF2, VDR, POU4F1, PPARG, ETV2, STAT1, KLF6, REST, NR1I2, RUNX3, TEAD1, SP7, TRPS1, HOXA2, IRF1, EPAS1, SOX9, FOXD3, PHOX2A, BMAL1, FOXP2, TBX21, MYOD1, TEAD4, NRL, LHX2, GLIS1, IRF4, ETS1, YBX3, EBF2
Column: elife-20722-fig4-data1.xlsx-SW620_Transcription_factor-SW620
Caption: we further explored the molecular response of tumors treated with compounds 1 and 3 (**Figure 4—source data 1**)  Geneset expression analysis of microarray data following in vivo treatment of SW620 or COLO205 cells.DOI: http://dx.doi.org/10.7554/eLife.20722.017

Genes (109): RARG, HOXC6, PRDM5, ERG, ARHGAP24, LHX2, SMAD1, TFAP4, NFIA, ETS1, PAX3, FOXC2, ESR2, HOXB13, KLF5, TAL1, SMAD2, BARX1, ETS2, DLX5, PAX5, CDX1, NR1I2, EBF3, MTF1, FUBP1, IRF8, HMX1, IRF3, IRF1, SP3, NKX2-1, ELF3, AHR, CDX2, ARNT, RXRA, RUNX3, HIF1A, TWIST1, DLX1, JUN, POU2F3, EGR1, TCF3, TBX21, FOXO1, JARID2, DBP, GLIS1, SOX4, RARA, SP1, STAT1, HSF1, SPI1, ZEB1, HEY1, STAT3, TEAD4, NFE2L3, YBX1, SMAD4, FOXO3, NRL, IRF9, FOXP1, KLF6, CTCF, GTF2I, FLI1, SOX6, SRF, TBP, NFYA, FOXP2, KLF8, KLF4, HOXB8, RARB, GFI1, WT1, PPARG, VDR, NKX3-2, IRF2, CNBP, RORA, SMAD5, MEIS1, SOX9, REST, HLF, EPAS1, SMAD3, EHF, CREB1, USF2, USF1, POU2F2, HBP1, HEY2, GFI1B, MITF, MYOD1, SOX17, NELFA, NANOG, TEAD1
Column: elife-20722-fig4-data1.xlsx-Colo205_Transcription_factor-Colo205

Genes (116): EGR1, CUX1, POU2AF1, XBP1, HEY2, HIF1A, SMAD2, E2F5, PAX5, BTG2, NPAS3, SOX3, TAL1, CLOCK, JUN, LYL1, NFIL3, CREB1, E2F4, VDR, TERT, TCF3, ZBTB16, PRDM5, DMTF1, NFYA, NAT14, TCF4, RFX6, PAX4, STAT5B, BMAL1, ETS2, SP1, TCF12, FOXO3, ESR2, REST, KLF8, STAT6, CIC, SP2, SMAD4, PPARG, TLX3, EPAS1, PPARA, ARNT, UBTF, E2F1, OTX2, STAT1, AHR, YBX1, MSX1, YY1, SOX1, GFI1B, MYOD1, FOXK1, SIX1, SF1, LMO2, ATOH1, SPI1, IRF8, POU2F2, KLF4, STAT3, ERCC2, RARA, GFI1, TBP, JDP2, STAT5A, NR3C2, PAX3, NR6A1, SMARCA2, SP3, ASH2L, SOX4, SMAD3, PAX6, NKX2-1, SMAD1, RXRA, BHLHE41, FOXM1, WT1, SRF, SOX9, MXD4, ZBTB18, OVOL1, TCEAL7, MYC, SOX6, BCL11B, TAF1, SOX2, HBP1, THAP11, RORA, USF1, FOXO1, CDX2, NANOG, ETS1, ERF, KLF2, GTF2B, NR1I2, ARHGAP24, HOXB9, EBF1
Column: elife-20722-fig4-data1.xlsx-CDK8_SE_Transcription_factor-Transcription_Factors

Genes (8): SREBF1, JUND, TCF7L2, BHLHE40, PPARA, MYC, JUNB, STAT6
Column: elife-20722-fig4-data1.xlsx-CDK8_SE_Transcription_factor-Unnamed_9

Paper: PMC5224920
